Paper: PMC7701243
Gene lists read by software from the paper's tables and supplementary files (Rummagene). Names were converted to human gene symbols, whatever the organism studied; row order is not kept.

Column: fpsyg-11-607000.nxml--Question
Caption: performed Pearson correlations coefficient to explore interaction between the parents’ and the children’s answers (**Table 3**)  Matrix of correlations between parental answers (P) and young basketball players’ answers (C)C4C5C6C7C8C9C11C12C13C18C19C20C21C22
Genes (8): C7, C9, TBL1XR1, C6, SUPT20H, BBS9, C5, C4A
